Paper: PMC9735830
Source: Rummagene, which extracts columns of genes from supplementary tables. Genes are given as human symbols even where the study used another organism, and not in the table's order.

Column: animals-12-03418.pdf-0-Primer
Genes (6): GAPDH, IL10, IL2, IL4, IL6, TJP1
